Paper: PMC12302467
Source: Rummagene, which extracts columns of genes from supplementary tables. Genes are given as human symbols even where the study used another organism, and not in the table's order.

Column: 12985_2025_Article_2717.nxml-Table_2-Ensembl_ID
Genes (10): GOLPH3, TJP1, TRAF6, RHOU, OGT, DENND4A, ENO1, CDH5, PABPC4, CALN1

Column: 12985_2025_Article_2717.nxml-Table_3-Proteins; 12985_2025_2717_MOESM11_ESM.docx-0-Proteins
Genes (7): OSBPL3, GRB2, MCM7, EP300, VIRMA, STAU1, HERC2

Column: 12985_2025_Article_2717.nxml-Table_3-Ensembl_ID
Genes (8): MCM7, HERC2, EP300, GRB2, OSBPL3, STAU1, VIM, VIRMA

Column: 12985_2025_Article_2717.nxml-Table_4-Proteins
Genes (6): ACTB, EPRS1, FLNA, ELOB, LARP1, RSBN1L

Column: 12985_2025_Article_2717.nxml-Table_5-Protein
Genes (10): TRAF6, LYN, TNIP1, CDKN2A, TP53, GABARAPL2, SRC, CXCR4, PRKN, ARHGEF6

Column: 12985_2025_Article_2717.nxml-Table_5-Ensembl_ID
Genes (10): TNIP1, CXCR4, TP53BP1, LYN, ARHGEF6, TRAF6, PRKN, CDKN2A, GABARAPL2, SRC

Column: 12985_2025_Article_2717.nxml-Table_6-Protein
Genes (8): VCP, APP, PHB1, CANX, TFRC, PGRMC1, BCAP31, RPN1

Column: 12985_2025_Article_2717.nxml-Table_6-Ensembl_ID
Genes (8): RPN1, APPBP2, PGRMC1, BCAP31, VCP, PHB1, CANX, TFRC
